Source: Rummagene, which extracts columns of genes from supplementary tables. Genes are given as human symbols even where the study used another organism, and not in the table's order.

Genes (1385): EIF4EBP1, FOS, MAD2L2, IFNAR2, CD28, IL18RAP, DLL3, TNKS, DEFB1, WDR76, EFNA5, SPANXB1, DLL4, S100A7, RYBP, CSF3, PTCH1, VHL, KMT2C, CDKN1A, GIMAP6, ALDOA, TP53, RIMKLB, XRCC4, DUSP10, CD68, DUOX1, MGMT, FUT7, ITPK1, RAC2, JAG1, NGFR, HAVCR2, TAF3, MCM7, PPP3CA, IFNGR2, FLNB, TNFSF14, IRAK4, FEZ1, PSMB10, FLT1, TCL1B, CREB5, LRP5, TAB1, COMP, COL17A1, UBE2T, HLA-DQA2, P2RY13, PBX1, PRR5, PRKAR2A, NOD1, RPL23, LILRB2, FANCG, BATF, PPP3CB, TPI1, SMAD3, PDGFD, HDAC6, IFIH1, SERINC5, CACNB3, JAK3, FH, SMC1A, CCR6, NSD3, CD163, MTF2, MME, ADA, CASP7, TNFRSF9, C4BPA, ARID1B, DAXX, IL12RB1, POLR1B, FAAP24, CXCL13, KLRG1, BIRC3, BLK, STK11IP, GATA2, RASA4, OAT, HHEX, DUSP2, PDGFA, ISG15, SELE, FANCE, FZD4, HLA-F, GPR160, ELOB, APOC3, VEGFB, LCK, ZBTB16, PIK3R5, BAD, SLC39A6, IL1R1, ATM, TNFRSF18, CCNB1, HLA-DRB5, CX3CR1, TBL1XR1, SHC2, PPP2R1A, BLNK, FANCA, JUP, AXIN1, ELANE, TRAF1, DMBT1, CKLF, U2AF1, HDAC10, PKM, NANOG, ADM, IFI6, CD59, ANXA1, FUBP1, SOD1, EGR2, IRF1, LCOR, MAVS, CCRL2, SFXN1, FANCC, ADH6, ITGAV, CACNA1G, CD200, ITGB4, TRAF7, TXNIP, PMS2, MS4A1, CHUK, GRB7, EWSR1, NDUFB8, SPRED1, EPOR, MAP2K4, MAPK9, CLU, ITGA8, CD9, BMP4, INPP5D, IL1RAP, CXCL3, GNG7, BNIP3, FGFR2, ELMO1, ASPNAT, CXCL10, BRD7, CYBB, C3, WNT7B, GPSM3, DUSP6, BAGE, CD48, HLA-DMA, ISG20, TGFB1, EP300, NDUFA12, KRT5, PYCR1, PLK1, BMI1, FEN1, SFRP4, NSD1, BCL6, HACD2, KITLG, COL5A2, POU2AF1, MYBL2, IDH1, CTSL, OAZ1, CD19, SELENOK, PIK3R2, TPM1, CREBBP, PVR, GBP4, PRC1, CXCR5, LYZ, CD300A, PNMA1, GPX1, CCNA1, BNIP3L, MDM2, CDK2, MAP2K6, HSP90B1, BRD4, ATG10, PPP3R1, IFIT3, ICOSLG, IFT70A, CUL1, HRAS, ABCF1, FBXW7, NDUFB7, ST6GAL1, HDAC4, CR1, ITGA2, IGF2R, TNFSF12, FGF11, IL7R, CD3E, TXN2, PLD1, LILRB1, SOS1, PRDM1, MAPKAPK2, TBXAS1, ROCK1, HLA-C, SMAD2, PRKDC, COX5B, EPHA2, GTF2H3, TGFBR2, C1R, AURKB, UBC, NDUFA13, TAP1, NDUFA7, MTOR, SNAI2, TMPRSS2, PRDX5, CD44, MEFV, CD55, NFATC4, ABL1, HLA-DOA, PDGFB, ANLN, COL1A1, DST, MAGEA1, KLF4, LEPR, COL1A2, NFKBIE, ICAM2, LTBP1, SLC2A1, AXL, PECAM1, SREBF1, AKT3, SYT17, ETS1, MNX1, ETS2, TOP2A, XPA, CT45A1, COL3A1, FCN1, STING1, AICDA, CST2, ATR, FPR3, MDM4, CD69, ARNT, PDZK1IP1, CD6, THBS1, DNMT1, SLC25A1, TAPBP, NECTIN1, DUSP8, CACNA1C, STAT2, RORC, LY86, CLEC4E, CTSH, IKBKE, IRAK1, CD83, SERPINB5, SFN, APOL6, ARMH3, STAT4, JAG2, MEN1, OPN3, C4B, BCL2, PRKACB, RIPK2, STAT5B, RPS27A, ALKBH3, TYMS, IRF7, PRKCE, CLEC7A, TLR10, STAT6, GPC4, PTGS2, NFKB1, ALCAM, MUC1, IFNA1, SKP2, TICAM1, CCL11, GOT2, RHOB, PBX3, AKT2, LTA, CXCL6, FZD1, APOC2, NDUFB10, PSMC4, HNF1A, SELPLG, DTX3L, PRKACA, CD79B, TNFRSF10B, RRAS2, TRAF3, PIK3CA, GPX4, MELK, PDPN, TNF, MNAT1, CD2, CCL21, MECOM, ATRX, FGF14, LY6E, KMT2D, HK2, RPS6KA5, NCOR1, SERPING1, FOXJ1, CALML3, APLNR, CXCR4, FOXC1, FZD6, UBA7, MXI1, BCAT1, COL4A6, CFD, HLA-DQA1, CD79A, PARP12, CACNB2, PNOC, COL6A3, RIGI, CCR1, CD37, IRF8, HLA-DRB3, PSMB9, LAMA5, NDUFA2, CCL15, TANK, TERT, SIGLEC1, LTBR, MBNL3, E2F3, FOSL1, KLRK1, C6, PFKM, AMH, IRAK2, MAP2K1, LTF, PIK3CD, RAD51C, GNG12, RPS6KB1, S100A9, ROR2, BMP2, GNAQ, POU2F2, ITGAL, CXCL1, E2F5, CXCL12, SHC1, CD40, ITGB2, IKBKB, IRF9, ENG, NUPR1, FGFR3, CTSS, HAMP, CD34, PKP3, DTX1, YTHDF2, PVRIG, NRP1, CD58, PTPRC, JAK2, TLR7, RNF43, GRB2, CAPN2, ATG12, ATP5ME, NDC1, MAF, MICB, GPI, SIRPB2, TMEM163, ZAP70, STAT3, HLA-G, PRKCA, MAPK1, COX6A1, TNR, CGAS, HLA-DMB, MAP4K2, MICA, A2M, CD14, IL4R, RIN1, SPA17, ITGA4, SMAD4, RPTOR, CD1C, F2RL1, NUMBL, NDUFS8, TLR5, SPRY2, MCL1, NKX3-1, LAT, ITGAE, RASGRP1, MAPK14, UQCR10, CSF1, LCN2, SOS2, CXCL14, TACSTD2, CD38, HMGB1, NSD2, CBL, RB1, KRT17, SLC1A5, KRT7, ATF3, PAX5, FUT5, HLA-DQB1, FGFR1, TBP, CD74, MLLT3, CCL28, TNFRSF17, TMEM45B, CD4, MYD88, CFB, OAS1, MR1, DSP, ILF3, ZNF205, S100A8, FOXM1, CDKN1B, EPCAM, PML, EIF5AL1, ITGA5, SERPINH1, POLD4, ECSIT, GATA3, ICOS, CDC20, FZD8, IL18R1, UQCRQ, CD3G, CD47, IL11RA, IL21R, IL6ST, ANP32B, PIAS4, CYLD, API5, SH2B2, HDAC3, LAMP1, GADD45G, LGALS9, PLA2G10, GTF3C1, NPM2, FZD7, BATF3, IL2RB, NKX2-1, TOLLIP, NDUFB4, PTGER4, RNLS, SELL, SELP, CASP9, TLR3, RANBP2, MYC, MSH2, ESR1, TLR4, BST2, CPA3, AKAP1, SGK1, TPR, DDIT4, TNFRSF14, LIF, TNFRSF13C, BRD3, SSX4, NDUFS7, SSX1, CRABP2, PGF, SMAP1, HMGA1, RUNX3, TOX, PSMB5, HSPA1A, CLEC4A, PEBP1, LRP1, CD84, PPP3CC, IL2RG, TNFSF13, PLA2G4C, DNMT3A, VSIR, SH2D1A, NF2, NOTCH2, IDH2, RORA, PSEN2, BRIP1, IFNGR1, LAMC2, ACTB, NDUFB1, SLC11A1, COXFA4L2, CYFIP2, GZMM, GADD45B, TNFRSF1B, CD276, FBP1, PARP4, H3C8, CDKN2D, IL16, IFNL2, PIK3R3, SPN, NFATC1, GADD45A, SPRY1, FCGR1A, AMER1, MAPK8IP2, TICAM2, HELLS, EGFR, ETV7, JUN, IL15RA, SMC3, CEACAM6, KRT14, REL, TWIST1, IFITM2, FADD, CD180, IRAK3, SIX1, CXXC4, ATP5F1D, NTF3, IL1R2, FANCL, PHGDH, CASP10, CXADR, PURA, MSH6, PMAIP1, MAPK11, DAB2, KYAT1, FLNC, SIRPA, ENDOG, CLEC14A, UBB, TAPBPL, IL10RA, DEPTOR, IGFBP3, CFP, IKBKG, CXCR6, RRAD, PIK3R1, RIPK3, P4HA2, CACNA1D, TNFSF8, NLRC5, EBI3, RBX1, FCER2, BIRC5, MRE11, NAT1, LDHB, STAG2, CCR5, MSRB2, CD209, E2F4, WNT5B, TSPAN7, NFE2L2, CCR2, ITCH, CDH3, IL6R, FANCF, LY96, SMO, PSMD7, PTTG1, CREB3L1, CMTM4, CD46, KDR, ERCC2, KAT2B, PSMB2, IER3, CD70, TNFRSF12A, MAP3K12, HES5, TXK, ADGRE5, EFNA1, OSM, NFKB2, CXCL9, TYMP, BAG1, WNT10B, MS4A6A, LAMP3, E2F1, CSF2, JUNB, ARID2, SPOP, STMN1, MAPK10, TIRAP, SAA1, TFE3, ALDOC, PRKX, FSTL3, RICTOR, WNT3, FPR1, FYN, APC, OLFML2B, TNFSF10, SLAMF1, TLR2, MAP3K20, H3-5, MIA, TRAF6, BCL2L1, PAK3, HHIP, SLC7A5, CARD11, FCGRT, BLM, WNT2B, FUT8, TMEM140, AXIN2, CREB1, CDH1, SF3B1, PRKCB, APH1B, DPP4, P4HA1, ASL, JAM3, TNFRSF4, PTPN5, SLC16A1, CCR7, IL18, ASXL1, PDCD1, RET, MAP2K2, TP73, NFATC2, TNFRSF8, DDB2, VCAM1, HERC6, POLD1, NASP, PHF6, CCL19, NR3C1, CDC25B, GZMK, ERCC3, TRAF2, NFATC3, PSAT1, MRC1, CTNNB1, SETD2, SLAMF6, HCK, PDGFRB, PFKFB3, CDH11, BMP5, EHHADH, KRT19, CCNA2, AR, SERINC3, RFC3, PIK3CB, PTEN, FCER1G, POLR2H, MDC1, IFNAR1, CCNO, VEGFA, HLA-DPA1, ARNT2, ICAM4, HDAC5, PDCD1LG2, C1QBP, BCL10, EDN1, HK1, TFDP1, NCOR2, PCK2, TBC1D10B, CD27, GNAS, MAP3K14, RAD21, KRT1, PIK3CG, NT5E, OASL, SLAMF7, COX4I1, FCRL2, C1QB, FGF8, OAS2, IRS1, SAMSN1, RAC1, ME2, RUNX1T1, PTCRA, SMPD3, CD86, BRCA1, TGFBR1, NOS2, BCOR, PPARGC1B, DLL1, FGF7, FAS, KRT10, CDC14A, NOTCH3, FGF10, CCND1, NBN, CD63, SUV39H2, ZC3H12A, AFDN, RPS6, RAD52, TIE1, DNAJC14, CREB3L4, ID2, RRM2, RAB7A, MTF1, CX3CL1, CD8A, RUNX1, PSEN1, NDUFA3, GIMAP4, TNFAIP3, FZD3, CTLA4, MAPK8, CSF3R, PCNA, CACNG6, EIF2AK2, CD247, TLK2, FASLG, TAP2, TFEB, ARID1A, WEE1, THBD, ENTPD1, PLCE1, NEIL1, MLPH, ITGAX, IGF1, HLA-DOB, GPT, MAGEA12, KDM5C, MS4A4A, LYN, HLA-DRA, GLI3, RASGRP2, ACY1, H2AX, CD7, BAX, SYK, GBP1, CIC, MYB, MET, ELK1, CCL2, NECTIN2, SPIB, TUBB, VCAN, NDUFA6, INHBB, FLT3, TLR1, BMPR1B, CD80, IFI16, CTSW, LEF1, CACNA2D3, EPM2AIP1, SOCS3, DTX3, CEBPB, SRSF2, IGF1R, EZH2, GABPA, RPS6KA6, RAF1, ACTR3B, LILRB4, IL3RA, SRD5A2, TLR9, CXCR3, RBL2, COL27A1, GDF15, KDM6A, BRD2, LAG3, CXXC5, JAML, IL17RA, ACVR2A, MCM5, HMGA2, CD81, JAK1, SERINC1, PRKAR1B, ARG2, PLCB4, ITGB8, PSPH, MRM2, CPSF7, MKI67, IFI27, LGALS3, LY9, POLB, SF3A1, ICAM3, FOXA2, ACVR1B, DDIT3, HES1, CSF2RB, RPL7A, MAP3K5, HLA-E, ETV4, ZEB1, DUSP4, C2, GLI1, C1S, G6PD, TNC, GAS1, NDUFA11, SOCS2, TCL1A, ADAM12, C3AR1, ZBTB20, IL34, NCR1, C5AR1, IL5RA, THEM4, ASNS, ITK, ABCB1, TLR6, S100B, CD96, RFC4, PGPEP1, SFRP1, SOX2, CCL4, PLAT, SOD2, H3C2, DOCK9, GZMA, LTB, KRT18, CXCL8, NR4A1, MCAM, GUSB, MYCT1, BTLA, ITGB3, PSMB7, ATG7, ID1, ATOX1, NCF4, FGF18, TGFB3, DUSP1, CD3D, ZEB2, TSC1, SLC16A2, ACSF3, SMARCA4, ROBO4, KRAS, SERINC2, HLA-A, LRP6, SDHA, TRIM21, PARP9, LILRB3, DIPK2B, CCL5, RGMB, NDC80, TNFRSF10A, PYCARD, ATF2, CD5, TECR, PTPN11, SFRP2, HSPA2, KLRD1, CDC14B, MFNG, MRPL19, HDAC11, ITGA3, ROPN1, IFITM1, BRAF, COLEC12, ITGB7, CD99, DTX4, GNLY, RSAD2, SRR, PRKCD, LAMB3, PYCR3, MMRN2, COX6B1, MLH1, CACNA2D1, SPINK5, NPM1, ITGAM, BMP7, TBK1, CMKLR1, MIB1, PDGFRA, BLVRA, ALKBH2, PLCG2, MAP3K1, MPPED1, SIGIRR, CDKN1C, FLNA, HDAC2, CD36, SMAD5, SIRT4, HIF1A, MST1R, PLA2G2A, MCAT, CHIT1, HGF, TRAT1, XCR1, AKT1, HSPB1, PLAU, ATF1, B2M, HDAC1, GBP2, DUSP5, MMP9, NFKBIZ, SKP1, CSF1R, PROM1, DSC3, CASP8, PPL, ERG, PRUNE1, TPTE, EYA1, SOCS1, TNFRSF13B, GOT1, ICAM1, IRF3, PUM1, MAPK3, JADE1, MAP3K13, REPS1, ESR2, SP1, CCND3, LAIR2, NF1, BAP1, CTSG, IL20RA, ITGA1, FAM124B, TWF1, COL5A1, PGM2, IGLL1, RELB, APP, ANKRD28, BAMBI, THY1, ITGB6, CACNA1H, HLA-DPB1, CXCL2, PALMD, GLS, CD244, MFGE8, ITGA9, LAIR1, RELA, GLUD1, IRF2, CDK1, TET2, NOS3, SERPINA1, MAML2, VTCN1, CCND2, CD22, IL33, AURKA, ERCC6, NOTCH1, BCL2A1, PRKAA2, MAPK12, CMTM6, HOXA9, PLA2G6, ATG16L1, GMIP, GZMB, NFAM1, PSMB8, H3-3A, HLA-DRB4, NUP107, CENPF, CASP3, CD24, IFI35, CFI, MERTK, H3C10, TNFRSF1A, SPP1, CNOT2, MAGEC1, HEY1, NRAS, MCM4, MLF1, FOXA1, NFKBIA, CCL22, STAT1, NKD1, MAGEA4, RHOA, SETBP1, MUTYH, ACTA2, ATG5, TCF7, WNT10A, FZD2, CD8B, WNT4, MBNL1, ERO1A, TCF3, SIN3A, C7, CR2, LFNG, SRP54, TLR8, IL13RA1, MED12, C1QA, IL32, MAP3K8, CD33, WRN, TNFRSF25, CEBPA, NKG7, F13A1, POLR2D, PDK1, STK11, WNT5A, SBNO2, CD53, FLT3LG, OAS3, RAC3, RAD50, CASP1, LAMA3, CDH5, FN1, UQCR11, PRKAR2B, ADORA2A, CAMK2B, COL4A5, WNT7A, HSD17B8, SNAI1, MIF, CD40LG, SMAD9, KBTBD8, TMUB2, PYCR2, TSLP, BTK, PDGFC, IRF4, TNFSF13B, SOX9, NOD2, MPO, CTAG1B, TPM4, NRDE2, PIM1, TCF7L1, PRF1, BBC3, SAMD9, CCR4, GSK3B, HSPA6, PBRM1, NDUFA1, TYK2, PPP2CB, CLCF1, CD164, KEAP1, MAP3K7, MX1, HLA-B, CXCL16, BAIAP3, NDUFB11, UBE2C, ERBB2, SPRY4, MCM2, RIPK1, TBX21, CBLC, ENO1, TNN, TFRC, BBS1, EGR1, GNA11, NFIL3, ITGB1, EIF2B4, KLRB1, CDK4, WIPF1, TIAM1, ATP2A2, ATP11C, ITGA6, CDK6, SMARCB1, REN, CHEK2, ITGA7, LCP1, MUC4, PLOD2, DGLUCY, POLR2A, TIGIT, IDO1, CCL18
Column: jci-134-173676-s019.xlsx-TargetProperties-TargetName; jci-134-173676-s019.xlsx-TargetCountMatrix-TargetName; jci-134-173676-s019.xlsx-BioProbeProperties-TargetName

Genes (1355): CD81, NDUFA12, LCOR, APOL6, BCL2L1, TPM4, BTLA, GLI1, PSMB5, BRCA1, CD163, TSLP, KLRB1, WNT2B, FH, RHOB, POLR2A, MICB, RB1, CD2, CASP9, MAPK12, ITGA7, SRSF2, PIK3R3, ENO1, APOC3, AKAP1, BIRC5, NDUFA13, GNAS, NF2, PRDX5, SIN3A, HLA-DQA1, PLA2G2A, FGF7, LTBP1, SIRT4, CACNA1H, TGFB3, WNT7B, RIN1, POLB, DNMT3A, FOXM1, EIF2B4, STAT3, FGF8, CD37, ACVR2A, MTF2, IRAK1, HLA-DOB, AMER1, DTX3, RPL7A, CCND1, TUBB, PIK3CB, RYBP, STAT6, KBTBD8, ZNF205, GPSM3, SFRP2, POLD4, SELE, CEBPA, ATP5F1D, DUSP1, NKG7, CD200, GNG12, TNFRSF10A, CD40LG, BLNK, IKBKE, FEN1, KDM6A, TRAF2, RRAD, IFNGR1, CD47, DDIT3, RRAS2, HRAS, HHIP, CD44, RNF43, SOS2, H2AX, LCK, SMC3, JAML, SPANXB1, PBX3, TLR1, BCL6, TLR5, MCM2, DNMT1, COX4I1, MAVS, NCF4, BAMBI, NFKBIZ, CD9, IRF4, MFGE8, ITK, KRT19, POLR2H, CREB1, PIK3CD, NBN, CXCL2, IRF7, PRKAR2B, UBA7, MX1, IL12RB1, CMKLR1, SERINC2, CDH3, ADGRE5, CDKN2D, CD58, HOXA9, WNT5B, COXFA4L2, THEM4, B2M, SMAD5, MCAM, TNFRSF4, PSMB10, CCR5, SFXN1, CD70, FZD1, ATF1, API5, NR3C1, FUBP1, TSPAN7, JAG2, EIF5AL1, COL4A6, NTF3, CDKN1A, IDH2, MAPK8IP2, HLA-DMA, ENDOG, TAB1, FAAP24, GUSB, DEPTOR, EYA1, GPT, FLNA, ICAM2, MAP3K1, TWIST1, FUT7, GZMA, ATP11C, OASL, CD55, ITGA6, JAM3, IL1RAP, ATF3, PRKDC, HLA-A, RPS6, NDUFB7, BAIAP3, MAGEA12, SHC2, CLEC7A, EPM2AIP1, RAD50, ITGA1, RET, TP53, IRF2, MAP2K4, CDH1, BBS1, PDGFRA, CXCL3, TIE1, CCL5, TRAF3, RUNX1T1, ARID1A, NKX3-1, CD19, BCL2A1, MNAT1, SPRY1, COLEC12, SH2B2, INHBB, UBC, HES5, CCR7, PLA2G10, ATG16L1, PFKM, CDK2, DTX1, PRKACB, SDHA, MKI67, ETS1, SIRPA, DEFB1, DTX3L, HLA-DQB1, TNFRSF1A, PLD1, TLR8, BLK, GLI3, FLT3, RBL2, SPN, CACNA1D, MAP3K12, EFNA1, LAMC2, MAGEA1, NOS2, BNIP3L, MECOM, PTPN11, SETBP1, LAIR1, FOS, COX6A1, PDGFD, TFEB, SLC2A1, HDAC3, SRR, HLA-DRB3, IL13RA1, MTOR, BATF, TYMS, SELPLG, PVR, IL2RB, TNFRSF13B, SFRP4, PRKCE, PARP4, CASP10, ICAM1, CD59, KDR, AKT2, PHGDH, TLR9, ETV7, ATP5ME, PALMD, IL18, COL17A1, NSD2, TIRAP, TFDP1, TNFAIP3, MAPK3, FPR1, S100A8, NCOR1, PRUNE1, MCM7, APLNR, SLC1A5, PARP9, TBK1, LTBR, H3C8, LAMP1, MYB, WNT4, KRT7, PCNA, REL, ELOB, IFIT3, NDUFA11, ICAM4, TECR, FYN, TAPBP, BRD2, NDUFA1, CAMK2B, EWSR1, AKT3, HLA-F, VEGFB, DPP4, RAF1, MAP3K8, AKT1, NDC80, CD1C, CCR1, PLAU, MCM4, DUOX1, HAVCR2, HDAC4, FZD4, TNR, HSD17B8, NOTCH1, TMEM45B, TLR6, FANCL, CD79A, HDAC6, CASP7, TNFRSF9, HEY1, THBD, LAMB3, CXCL13, SMAD9, IL5RA, KDM5C, PYCR2, XCR1, ZEB1, CTNNB1, JADE1, NFATC4, FZD3, BCL10, CDK4, CD244, PKP3, PPL, CACNA2D1, CDH5, NDUFB8, ATOX1, E2F4, RELA, NUPR1, MSRB2, HAMP, IRF9, KLF4, MME, HLA-DMB, LY86, CDH11, ANP32B, SPRY2, DDIT4, NOTCH2, ATG5, TNFRSF13C, HDAC2, TCF3, EGFR, JAG1, MLLT3, BMP7, CD33, FUT5, IFNAR2, GPC4, PTCRA, BAP1, CSF2RB, PSEN1, ETS2, MCL1, NFKB1, RBX1, CD99, AMH, PRR5, CACNG6, C1R, MAP3K7, CGAS, CD247, PRKAA2, CTSG, CLEC4A, GNA11, DUSP4, SLC16A2, NEIL1, RGMB, KRT1, CAPN2, CMTM6, ERO1A, ILF3, RORC, VSIR, BMP5, PROM1, MXI1, CDK6, ITCH, GSK3B, NDUFA7, IRAK3, CXCR4, CCRL2, RUNX3, MRM2, TAPBPL, KLRG1, FOSL1, SPA17, EPHA2, CCNA2, IL17RA, ALDOC, CPA3, CXCL12, CBLC, AFDN, GZMM, KMT2D, BRD7, CD180, CXCR6, SRD5A2, PSMC4, IFI35, SUV39H2, NAT1, ITGA2, MLH1, RPS6KA6, HDAC1, HHEX, PECAM1, TNFSF14, MNX1, FGFR1, HIF1A, SLC11A1, LY9, ERBB2, KRAS, VTCN1, CASP3, SF3B1, NT5E, IRF8, CXXC5, ITGA8, PRC1, ENG, IL34, IDH1, ARNT, RAD21, LYN, TNFRSF25, IFITM2, RIPK3, CDC14A, OAS3, FSTL3, TGFB1, IFI27, CSF3R, ID1, PPP3CA, CD53, CSF1, MYBL2, DMBT1, SERPINB5, H3C2, KITLG, PYCR3, FCN1, ITGB1, ESR2, ANKRD28, SERINC5, NF1, CD209, C4BPA, YTHDF2, IL18R1, PPP3CB, PRKCA, TSC1, VEGFA, OAZ1, ADA, MICA, C3AR1, IFNA1, EPOR, BMP2, IL33, HLA-C, ELANE, IL20RA, MLF1, ACSF3, HLA-DRB1, PBX1, TNFSF13, SLAMF7, CCR4, DUSP2, P4HA2, BCAT1, SMPD3, NRAS, PDCD1, CCNO, CCR6, CCL2, PEBP1, PRKCD, ERG, FANCG, ITGA4, CACNA1G, IL18RAP, AXIN2, ITGB3, SAMD9, SNAI2, ITGA5, CD7, CDKN1B, UBE2C, FCRL2, NECTIN1, CHIT1, COX6B1, SPRY4, CX3CL1, ITGB2, ARG2, PIK3CG, FGF14, TBX21, TIAM1, KEAP1, FPR3, PRKAR1B, SF3A1, CREB3L1, CACNA1C, DGLUCY, MAPK14, TNFRSF18, RASGRP1, HMGA2, CTSW, BTK, FLNB, TNFRSF12A, EZH2, COL27A1, TNFSF10, CXCR5, SOX2, ITGB7, TBL1XR1, ITGB4, POLR1B, IFNAR1, HMGB1, CLEC14A, IFITM1, CD69, PNOC, NPM1, UQCRQ, RIPK2, LAIR2, SFN, NRP1, ARID1B, STING1, CLEC4E, GOT2, C1QB, ITGA3, MERTK, SMARCB1, CR1, HLA-DRA, ATG10, PLOD2, SGK1, NOD1, IL21R, TNFRSF10B, C1S, AURKA, PAX5, ITGA9, TMPRSS2, CLCF1, ATRX, DDB2, POU2F2, LEF1, CD40, C3, LILRB3, OPN3, CTSH, MCM5, TWF1, RRM2, OAS2, FLNC, CD86, LAG3, TNFRSF8, RAD52, RAC1, SP1, ITGB6, PDGFA, ARMH3, GNAQ, SOX9, CCL4, GADD45B, GADD45G, CALML3, FZD8, WRN, ANXA1, MELK, OAT, MET, FGF11, LTF, SOCS2, TFE3, DOCK9, MSH2, TBXAS1, FCGRT, BCL2, HES1, PFKFB3, CXCL1, CXCL10, E2F5, SLC25A1, CHUK, IKBKB, IRAK2, MAGEC1, CACNB3, HLA-B, XRCC4, MEN1, TANK, TRAF7, CCL11, ABCF1, CT45A1, CDKN1C, LFNG, INPP5D, HNF1A, CCL22, POLR2D, KYAT1, MR1, CYLD, FANCC, NUMBL, IER3, ZBTB16, DST, NKX2-1, CREBBP, CD27, CD5, AR, IRF1, CLU, LRP6, GPX4, ELK1, FANCE, TGFBR2, NSD1, CACNA2D3, CD3D, TNF, FANCF, NDUFA3, PRF1, SYK, MAP3K14, LCP1, FCER1G, SMAD2, TXN2, PIK3R5, BIRC3, DUSP8, CBL, VCAN, TLR7, NDUFB11, PARP12, ESR1, ALKBH3, CD6, GPI, FGFR3, JAK3, DUSP6, MS4A1, ASXL1, PRKX, DSC3, LIF, CEACAM6, NFATC3, EPCAM, CCND2, CCNA1, CSF2, THBS1, CCL15, MIB1, IFI6, RANBP2, PLAT, SELENOK, CD96, TCL1B, CSF1R, CD74, STAT5B, NGFR, CD28, PRKAR2A, NPM2, IL1R2, TET2, IL6R, PPP3R1, COX5B, TPI1, C1QA, GBP2, CD300A, PML, ZAP70, CCL21, RELB, MS4A6A, RAD51C, TNC, ACTR3B, GATA2, NCOR2, RICTOR, HMGA1, ATG7, MAGEA4, KRT10, CENPF, CD46, CDC25B, CD276, DTX4, CD14, LCN2, APP, IL3RA, SIRPB2, LDHB, C2, BLVRA, GTF2H3, MAD2L2, MDC1, SPOP, ADM, PTCH1, TMUB2, ADH6, LRP5, FOXC1, PDGFC, EGR1, DLL4, BST2, CYBB, JAK2, LRP1, FZD7, MYC, JUP, DUSP10, SMAP1, STAG2, PUM1, HDAC10, KLRD1, FGF10, NDC1, SHC1, TPTE, GTF3C1, SNAI1, F2RL1, JAK1, PBRM1, CXCL14, APC, GIMAP6, PHF6, CDC20, PKM, CNOT2, SMAD3, FLT1, ATM, PTGER4, ITGAL, FZD2, BAD, DAXX, NRDE2, TNFRSF14, EP300, IRS1, HLA-E, FCER2, BAG1, CRABP2, CXXC4, ETV4, PSMB7, KRT14, JUN, PAK3, TIGIT, UQCR11, CD22, BRD3, NDUFA2, ITGAM, BAGE, CSF3, SLC16A1, TPM1, IGF2R, STAT4, CD80, REPS1, CTLA4, CDK1, SELP, TCF7L1, RIGI, HSPA1A, MAPKAPK2, MAP3K5, BMPR1B, PSMB2, CD83, OLFML2B, PIK3CA, PRDM1, GIMAP4, COMP, DLL1, SLC39A6, PDGFB, MAP4K2, CHEK2, A2M, PTTG1, PIM1, SOCS3, BATF3, EIF4EBP1, GLS, LYZ, KMT2C, PTGS2, SMARCA4, CX3CR1, LTA, ZC3H12A, LAMA5, GADD45A, MYD88, C5AR1, ROBO4, IFT70A, ALCAM, BMP4, CTSS, UBE2T, SETD2, PDK1, DIPK2B, FOXJ1, NSD3, WNT5A, PSPH, GLUD1, GPR160, PMS2, CD63, TNKS, NFIL3, RAB7A, UQCR10, NFKBIA, PTPRC, CD79B, LY96, CD36, PLK1, SERPING1, FEZ1, RFC3, GZMK, IL2RG, PCK2, BRIP1, IRAK4, TP73, ICOS, MAPK10, HDAC5, CCND3, FZD6, MRC1, CREB3L4, ABL1, MS4A4A, RNLS, PDPN, CMTM4, HLA-DPA1, BBC3, MLPH, TICAM1, TLR10, IFIH1, STK11IP, SLAMF6, AXL, IL11RA, ITGAV, VCAM1, SPRED1, SERINC3, PTPN5, H3C10, BRD4, RPL23, TLR3, UBB, NFKBIE, P4HA1, FOXA1, PYCR1, IL4R, MAF, RAC3, NFATC1, GMIP, PPP3CC, FLT3LG, ABCB1, CFD, CXCL8, PIAS4, ATG12, STMN1, FADD, FAS, MMRN2, NDUFB1, PSMD7, MAP3K20, HLA-DRB4, ANLN, MDM2, IL32, KAT2B, PPP2R1A, LEPR, PLCG2, MPO, CCNB1, FBP1, H3-5, CST2, CD38, ISG20, PYCARD, ENTPD1, IL7R, PURA, PPP2CB, FOXA2, SIGIRR, SIX1, CCL18, COL5A2, HDAC11, EBI3, MEFV, SIGLEC1, FGFR2, TXK, RPTOR, CUL1, SFRP1, IRF3, CD84, BLM, MTF1, AURKB, MST1R, PRKCB, HACD2, TAP1, RPS6KB1, ADORA2A, SERINC1, AXIN1, GPX1, PSEN2, POU2AF1, MUC4, TYMP, ME2, ROCK1, PDZK1IP1, PSMB8, SYT17, NOS3, BMI1, COL1A2, C7, CPSF7, NASP, SRP54, HLA-DOA, MAP2K1, MDM4, NDUFA6, C6, P2RY13, FASLG, PLA2G4C, RSAD2, GAS1, CARD11, HCK, TRAF1, ITGAX, ERCC6, CR2, TMEM163, GBP4, RIPK1, IFI16, ASL, GABPA, SMO, XPA, CD24, MBNL3, MAPK11, KRT5, WNT3, NOTCH3, PDCD1LG2, NFAM1, GNG7, IL15RA, SOS1, TBP, ERCC2, TPR, ARID2, IGF1R, CXCR3, IGF1, NDUFS7, STAT2, RORA, SH2D1A, GRB2, ZEB2, CASP8, SPIB, MBNL1, TLR2, TNFRSF17, ITGB8, OAS1, TNFRSF1B, DAB2, HK1, SKP2, HERC6, PSMB9, NUP107, CD164, NR4A1, FUT8, TYK2, NFATC2, PDGFRB, TAP2, CD48, LAMA3, PRKACA, MGMT, HLA-G, TNFSF8, SMC1A, STK11, RAC2, WNT7A, CEBPB, IL16, IGFBP3, HSPA2, CD68, DNAJC14, IFNGR2, TRAT1, RIMKLB, CCL28, DLL3, TRAF6, C1QBP, CREB5, CASP1, G6PD, LILRB1, NCR1, MAPK9, BRAF, LY6E, MAP2K6, SBNO2, RPS6KA5, RASGRP2, TLR4, EHHADH, REN, RFC4, CTSL, ELMO1, PGF, APH1B, TERT, ITPK1, BNIP3, PPARGC1B, NFKB2, TACSTD2, SAMSN1, E2F1, VHL, IDO1, ATP2A2, CFI, SELL, SREBF1, S100B, IL6ST, TGFBR1, SERPINH1, PIK3R1, TCF7, NDUFB10, MUTYH, SMAD4, AICDA, NFE2L2, PGPEP1, ADAM12, NDUFB4, PSAT1, GOT1, WIPF1, SPINK5, BCOR, IL10RA, MAPK8, STAT1, SKP1, WNT10B, PNMA1, EDN1, CACNB2, COL1A1, ERCC3, NDUFS8, BAX, CKLF, NECTIN2, FGF18, EIF2AK2, HSP90B1, TOX, MRE11, MCAT, WDR76, MSH6, SLC7A5, CD3E, ZBTB20, COL3A1, MYCT1, CXCL6, TMEM140, CYFIP2, FN1, ACTA2, ITGAE, LTB, COL4A5, JUNB, PIK3R2, FBXW7, CCR2, LAMP3, SLAMF1, HLA-DPB1, IGLL1, RUNX1, ASPNAT, CFB, SOD2, FAM124B, PLCB4, THY1, MPPED1, SPP1, KRT18, GRB7, EFNA5, ROR2, PLCE1, SSX1, IKBKG, IL1R1, LAT, TXNIP, ACVR1B, OSM, ST6GAL1, MED12, CD8A, SOCS1, TBC1D10B, RHOA, WEE1, GATA3, CCL19, TRIM21, MFNG, ATF2, GBP1, CD34, GNLY, DSP, CXCL9, CIC, ID2, TOP2A, CD3G, HLA-DQA2, E2F3, COL6A3, COL5A1, PMAIP1, WNT10A, HELLS, SERPINA1, LGALS3, PLA2G6, POLD1, MAP3K13, TAF3, GDF15, ARNT2, NOD2, EGR2, CD4, LILRB2, ALKBH2, DUSP5, HSPB1, HGF, FANCA, HK2, TFRC, TNN, TNFSF13B, TOLLIP, RPS27A, ICAM3, MAPK1, MAML2, ATR, TCL1A, GZMB, MMP9, MUC1, NLRC5, MRPL19, ISG15, CFP, CXCL16, CDC14B, NKD1, HLA-DRB5, F13A1, ECSIT, PGM2, MIF, TLK2, SOD1, S100A9
Column: jci-134-173676-s019.xlsx-TargetProperties-HUGOSymbol

Genes (1368): NCOR1, NFE2L2, FZD6, ITPK1, POLD1, FANCA, MCAT, MSH6, IL34, PSEN2, APP, GPX1, MLPH, KDM6A, CXCR6, RPL7A, TPI1, HDAC3, NT5E, SSX1, BLK, LTBP1, CMTM4, CD3G, IL5RA, CCNB1, TGFB1, HDAC5, IFIH1, CD53, PRDM1, ARNT2, NF2, TSPAN7, SMC1A, NPM1, POLB, TUBB, MAPK1, LILRB3, IL6R, FPR1, CAPN2, HCK, RANBP2, TBP, GPI, FGF8, KRAS, SFRP2, ATP5F1D, NR3C1, TAF3, ERG, NDUFS8, LILRB1, HLA-DPB1, TMPRSS2, PLAT, SLAMF1, SAA1, NRP1, ERCC2, HK2, NOTCH1, IFNAR1, BIRC5, SLAMF6, WNT10A, STAT4, ITGA8, PUM1, ITGB6, FOXA2, DGLUCY, IGFBP3, PLA2G2A, CNOT2, MAPK3, THY1, SPINK5, PYCR1, FANCC, DUSP8, TSLP, IL1R2, MAML2, CSF2, BNIP3L, CDC14B, RYBP, WIPF1, ITGB3, SLAMF7, ACTR3B, LFNG, IKBKG, CXCL14, TERT, ADAM12, GOT2, DTX1, XRCC4, NDUFB4, MRPL19, ATM, FOS, PLAU, NFKBIZ, MNX1, SERPING1, IFNGR1, MUC4, NOTCH2, WNT10B, SFXN1, COL4A5, SMAD3, SMAD5, FZD4, PROM1, TNFRSF13B, KLF4, ANLN, HES1, ARID2, CLEC7A, ADM, KRT1, NR4A1, CD6, IRF3, PNMA1, IRAK4, VEGFB, CD5, CSF3R, IL1R1, SP1, COLEC12, AKT3, FLT1, PTGS2, TNN, TOX, PPARGC1B, MAPK11, PKM, TCF7L1, GLUD1, DUSP4, SH2D1A, CLEC4A, ENO1, TGFBR1, ETS1, SBNO2, CTLA4, NUPR1, SMPD3, OPN3, RGMB, CREB3L4, CREBBP, ACVR1B, SLC1A5, PRKACB, IL20RA, PRKAR1B, IL15RA, PMS2, CXCL3, CACNB2, ROR2, RB1, TRAF6, CACNB3, PPP3R1, COL3A1, PLA2G4C, OAS1, FOXM1, COL5A2, RORC, COX4I1, IFNAR2, ARID1B, FH, WNT5A, SRSF2, AXIN2, MTF1, SOCS3, SAMSN1, ZAP70, SIGIRR, PEBP1, VCAM1, ATP5ME, DST, PLCB4, IL1RAP, MAD2L2, PARP9, CD24, RHOA, MFNG, TLR4, NDUFA1, GZMM, ARMH3, PDGFB, LTF, TLR3, PECAM1, IFI16, GATA2, TNFSF14, FOXC1, NDUFA12, SMC3, COL17A1, CDKN2D, COL4A6, HMGA2, OAS2, RUNX1, ITGAV, FGF10, STING1, ANXA1, EHHADH, CCR1, C6, IL12RB1, PTCH1, SUV39H2, PLOD2, SGK1, MNAT1, FLT3LG, ZEB1, DNMT1, CDK1, GLI3, TLK2, SKP2, SIRPA, LCK, DSC3, FOSL1, CD2, ERCC3, CCR2, S100B, FLT3, CD40, MX1, CD55, TAPBP, SIN3A, RIN1, IL17RA, MKI67, FOXA1, NGFR, RBL2, RFC3, HLA-DMA, ACSF3, CCL15, AXIN1, C1QBP, PRKCB, MAGEA4, NDUFB7, MAP3K5, FCER2, GRB2, ATR, CDKN1A, FANCG, STAT1, DUSP10, PSMB7, CLEC4E, TNFRSF1B, CXXC4, TXK, ATP2A2, PBX3, LAMB3, KRT14, IL6ST, CDK2, RAD50, TBXAS1, CDC25B, SELL, NDUFB8, CXCL9, CASP8, NBN, CASP7, FZD2, STK11IP, CSF1R, ILF3, MPO, TRAF3, DTX3, SELE, P2RY13, HNF1A, NOS3, TBL1XR1, CD48, SDHA, STAT6, HEY1, NDUFA3, APOL6, NCOR2, AURKB, ASPNAT, TYMP, SIX1, FGF11, POLD4, EGR1, UQCRQ, BCOR, XCR1, ITGAE, CKLF, ATP11C, NSD3, EIF4EBP1, TNFRSF17, CX3CR1, STAT3, RELA, MAP3K8, HLA-DOB, TLR2, ZC3H12A, EZH2, LAT, CDK4, EPHA2, H3C8, MAPKAPK2, EIF5AL1, IGF2R, HLA-DQA1, GUSB, TNFSF13B, SOX2, BRD2, THEM4, KAT2B, TRAF1, APC, HLA-DRA, RASGRP1, CTSW, NEIL1, CARD11, RAD52, C3AR1, CDKN1C, SHC1, RPS6KA6, KEAP1, TRAF2, WNT2B, CCL2, CASP9, KMT2C, CACNA2D3, TNFSF8, GPR160, ITCH, CD80, NKX3-1, HLA-DRB4, SETBP1, BNIP3, BMP5, CEACAM6, COL5A1, ENDOG, HDAC10, ITGB7, TPM4, KYAT1, THBD, FAS, BRD3, ELANE, KLRD1, CASP3, SELP, PIK3R2, CDH3, PIK3R1, HK1, TYMS, GBP1, BTK, LAMC2, PTPN5, GPC4, SERINC2, NOTCH3, LY86, NECTIN2, ATF1, H2AX, CD83, S100A8, ANKRD28, EPCAM, CPSF7, MAP2K2, PDGFD, NDUFA7, H3-5, IL32, TNF, FPR3, ICAM2, CCR6, OLFML2B, WNT7A, SOS1, MLF1, RAB7A, BCAT1, FCGRT, GABPA, DUOX1, PALMD, CR2, SNAI2, SERPINH1, SFRP4, PIK3R3, B2M, AICDA, AR, ITGA5, CDH11, GPX4, POU2F2, CEBPB, FEZ1, RPS27A, PSMB10, SPRY1, BAX, KRT19, TNKS, RSAD2, PDCD1, KMT2D, KBTBD8, PIAS4, WEE1, CXCL12, MUTYH, CD70, ACTA2, ADH6, CDK6, TBX21, PRR5, PRC1, SMARCA4, JAK2, ITGAX, DDIT3, COL1A2, TMEM45B, GRB7, BAMBI, NASP, ATG10, GADD45A, AMER1, HLA-DPA1, MRM2, PIK3R5, CD84, FLNB, ATOX1, NLRC5, CXCL6, IKBKE, CBL, PTCRA, TMUB2, CD9, HLA-DRB3, IL10RA, IFITM2, CTSG, ECSIT, HHEX, BMP4, UBE2C, BATF, LRP1, PIK3CA, CCNA2, MIF, ATRX, FGFR1, PRKCE, RRM2, ROBO4, MET, CACNA1H, HELLS, MED12, LDHB, MSRB2, BLNK, CACNA1C, GNG7, MR1, NSD1, CD79B, CXCR3, HLA-DRB1, RPS6KB1, PCNA, KLRG1, CACNA1D, NTF3, CXCL10, ASL, OAT, INHBB, ICAM4, LAG3, ETV7, HLA-A, IFT70A, PNOC, PLA2G10, TIRAP, MEFV, ISG15, MAP4K2, TIE1, PSMB2, PGF, DUSP6, CD164, LY9, LAMP3, TCF7, BMI1, KDM5C, GAS1, NOS2, RORA, NFATC1, DPP4, GZMK, CD44, FGF14, BAG1, SELPLG, ERBB2, DIPK2B, PLD1, TNFRSF9, IL2RB, HRAS, WNT3, C1QA, TNFRSF25, CCNA1, E2F3, CD19, CXCR5, CHUK, CXCR4, HDAC6, EBI3, SKP1, NFKBIE, ATG5, IFI27, COX5B, SH2B2, SOD1, EGFR, BCL2, PPP3CB, NDUFA6, HLA-E, AKT1, ELOB, IFIT3, CD1C, PRKDC, C4BPA, RNF43, FANCL, CMTM6, FUT7, FN1, IL7R, CDC20, TNFRSF8, ATF3, NKX2-1, FOXJ1, REPS1, EPOR, MYCT1, IL33, CT45A1, DDB2, E2F1, CCR4, RUNX1T1, NFAM1, CSF3, MS4A4A, IL18R1, LYZ, SREBF1, CD300A, PRF1, BCL2L1, BCL6, CREB3L1, MCM5, TLR10, HERC6, STAG2, SPRY2, CSF1, MAGEA12, PDGFRB, ME2, DUSP5, EWSR1, BTLA, SOCS1, FUBP1, ITGAM, ZEB2, TAP2, CCNO, SPA17, ELK1, MYD88, ITGA1, F13A1, MCM2, TNFRSF10B, ERO1A, MFGE8, APLNR, MCAM, CYBB, OAS3, GBP4, CD200, MAF, CD3E, KRT7, JAG2, MAP3K14, SELENOK, CD209, CD99, RAC1, RPL23, DNMT3A, PLCG2, SPN, UBC, MAP3K13, TCF3, VSIR, CD7, C1R, TFRC, GNA11, TXNIP, ITGB4, NCF4, HSPA1A, HAMP, FADD, EPM2AIP1, CD96, CXCL8, MAP2K6, GLI1, CD3D, RAC3, SRP54, G6PD, LYN, ICAM1, MAP3K20, TPM1, PVR, HES5, LGALS3, WNT5B, NRDE2, MELK, HMGB1, JUP, NOD2, JAK3, C3, GPT, H3C2, IL16, PLA2G6, NUMBL, PML, BMP2, EIF2B4, MS4A6A, PRKAR2B, IL18RAP, FLNC, TMEM140, RIGI, GDF15, CFI, GIMAP6, DUSP1, TWF1, HSP90B1, MDM4, CCND3, GZMB, CENPF, APOC3, INPP5D, CLU, BMPR1B, HLA-DQA2, C1S, PDGFA, ABCF1, ITGA2, DOCK9, PRKCA, TNFRSF4, PRKAR2A, ROPN1, PTPRC, IDH1, AURKA, KITLG, ZBTB20, VEGFA, SPRY4, HSD17B8, WNT7B, BIRC3, CD68, CD69, NF1, HAVCR2, AXL, REN, BST2, CPA3, MIB1, EIF2AK2, PSEN1, CCRL2, SPIB, TSC1, C7, DAXX, CUL1, NOD1, ERCC6, CCL5, ITGA6, PRKACA, ENG, TPR, SLC2A1, TET2, PIK3CG, DDIT4, GTF3C1, PBRM1, NPM2, PARP12, MTOR, IFI6, TRAF7, PSMB9, PRDX5, LTA, ARID1A, CCR7, CXXC5, CACNG6, DEFB1, GNAS, BLM, CACNA2D1, MAGEC1, VTCN1, HSPB1, ITGA4, ANP32B, CDH1, NAT1, DUSP2, GADD45G, CLEC14A, ITGA9, MYBL2, CMKLR1, RBX1, PSAT1, CTSH, GZMA, SPANXB1, SYT17, ATG7, MSH2, CD33, CYFIP2, CCL28, COXFA4L2, LEPR, IL11RA, FGFR3, ITGB2, NDUFB10, ST6GAL1, IL3RA, FLNA, SNAI1, IRF9, CYLD, NECTIN1, KLRB1, ROCK1, PSMD7, FSTL3, FANCE, SHC2, SLC39A6, DLL3, OAZ1, SETD2, LRP6, JADE1, TLR8, FGF18, NFATC3, F2RL1, APH1B, KRT18, PRKCD, ETV4, ELMO1, RIPK1, SIGLEC1, SLC16A2, CDH5, MRE11, MST1R, MAP3K1, CAMK2B, MBNL1, CCND1, PRKAA2, UQCR11, RASGRP2, FANCF, SIRPB2, CD79A, CTNNB1, MICA, CD276, ZNF205, THBS1, PFKM, UBA7, SERPINB5, ACVR2A, UQCR10, FASLG, EFNA1, ID1, HLA-C, BLVRA, COL1A1, DEPTOR, ITK, EGR2, JUN, FAM124B, LIF, RELB, MCL1, ENTPD1, IDO1, BRD4, TWIST1, IFNA1, TGFBR2, MAPK9, MTF2, ATG12, DTX4, TOLLIP, C1QB, RAD21, TNFRSF18, BAIAP3, RPS6, UBE2T, MME, CD37, FUT8, BAP1, KIR3DL2, ALKBH3, IFNGR2, FUT5, RHOB, FBP1, TICAM1, FCN1, CD244, CHIT1, CD34, WRN, POLR2A, PRUNE1, CD247, CASP1, BAGE, PPP2CB, PSMB8, CD8A, COX6A1, HDAC11, LCP1, ITGAL, JAK1, ITGB1, NFATC4, IFNA7, CD46, MAGEA1, HLA-DMB, S100A9, SERINC5, IGF1R, ZBTB16, CBLC, ALDOC, PSPH, LAMA3, FEN1, TIGIT, HLA-G, LY96, TP53, ISG20, GNAQ, MAP3K7, PDCD1LG2, PDPN, RIMKLB, IL4R, BRAF, FZD1, TECR, KLRK1, CSF2RB, CD58, RPS6KA5, PYCR3, CTSL, OASL, PSMC4, STAT5B, WDR76, TP73, SERINC1, EYA1, MAP2K4, TNFRSF12A, DSP, TCL1B, TBK1, DTX3L, C2, MYB, GLS, PSMB5, LCOR, RAF1, SAMD9, TXN2, CCR5, GNG12, RFC4, MBNL3, ALKBH2, TCL1A, CIC, LCN2, MAPK8, CASP10, MEN1, PDZK1IP1, NFIL3, TAB1, HIF1A, NFKBIA, CD14, RET, CHEK2, BATF3, CLCF1, CALML3, SMAP1, ATG16L1, PAX5, PDGFC, TNR, PRKX, SPOP, MRC1, GPSM3, DLL4, BRIP1, TAP1, LTB, SOX9, PTPN11, TGFB3, AFDN, NFKB1, CD47, CCL22, JAM3, CCL11, FZD3, VHL, NSD2, CXCL2, WNT4, BAD, IL2RG, HLA-DRB5, MLH1, HDAC4, MICB, PBX1, NDUFA2, NFATC2, P4HA1, GSK3B, HHIP, SLC11A1, LY6E, CRABP2, PYCARD, RUNX3, GMIP, RIPK2, TIAM1, EFNA5, HGF, CX3CL1, CCL18, MMP9, CD74, SYK, GATA3, MLLT3, JAML, TNC, SPRED1, TNFSF12, MDC1, SMO, CFD, ACTB, MDM2, IRS1, RRAD, C5AR1, HOXA9, NDUFA11, CD63, MAP2K1, TPTE, TLR1, GNLY, IDH2, LTBR, IRAK1, IER3, OSM, LAIR1, PPP3CC, COL6A3, CDKN1B, PLCE1, RNLS, CXCL13, MAVS, RPTOR, CTSS, CXADR, IGF1, AKT2, PTTG1, LAMA5, SOD2, HDAC1, NKD1, TLR6, ESR1, IRF2, TNFRSF10A, CD86, FAAP24, MAPK12, IRF1, COX6B1, IRF7, HDAC2, HLA-F, CREB1, PKP3, RIPK3, MERTK, TRAT1, SLC7A5, FYN, DMBT1, JUNB, PYCR2, STMN1, EP300, CDC14A, IL18, SERPINA1, TNFRSF14, HLA-DOA, POLR2D, LRP5, CD28, API5, MCM7, PDGFRA, PHGDH, MS4A1, NFKB2, ARNT, XPA, ARG2, P4HA2, IRF8, PHF6, FZD8, SRD5A2, H3C10, PTGER4, TNFSF10, TAPBPL, E2F5, CCND2, COMP, CEBPA, PMAIP1, DNAJC14, AKAP1, CD22, SPP1, ICOS, TRIM21, TBC1D10B, CGAS, SMAD2, VCAN, ATF2, MAPK8IP2, KRT5, BBS1, JAG1, S100A7, BRD7, SF3A1, CST2, CD40LG, EDN1, IKBKB, PIM1, CFB, CD163, LAMP1, IRAK3, BBC3, SERINC3, POLR2H, BCL2A1, PURA, BMP7, LILRB2, GTF2H3, PPP2R1A, CD81, ESR2, IRF4, MCM4, HLA-B, TYK2, NCR1, LEF1, PLK1, IFITM1, MUC1, SFN, NRAS, CD59, TLR7, LAIR2, KRT10, STK11, STAT2, CR1, TNFAIP3, IGLL1, PVRIG, PAK3, MECOM, RRAS2, COL27A1, ITGB8, NDC1, CD36, CCL19, FCER1G, SMAD4, PARP4, NDUFA13, ID2, HMGA1, UBB, ICAM3, E2F4, MYC, ABCB1, TLR5, IRAK2, MGMT, TNFSF13, CXCL1, A2M, AMH, SIRT4, IL13RA1, SRR, TOP2A, PCK2, CCL4, TMEM163, KDR, GADD45B, SOCS2, TACSTD2, ASXL1, TANK, DAB2, SF3B1, POU2AF1, SMARCB1, PPL, NDUFB1, PGPEP1, SLC25A1, CCL21, NDUFS7, ALCAM, PPP3CA, CREB5, PDK1, LILRB4, MAP3K12, MAPK10, PGM2, RAC2, NKG7, NUP107, TNFRSF1A, CD4, DLL1, POLR1B, CXCL16, FGFR2, TFEB, HLA-DQB1, NDUFB11, CD27, HACD2, ADORA2A, CD180, SOS2, FBXW7, FGF7, ADGRE5, CD38, CFP, MAPK14, MXI1, FCRL2, NDC80, GOT1, RAD51C, ITGA3, GIMAP4, GBP2, REL, RICTOR, ADA, TLR9, IL21R, ETS2, PFKFB3, TFE3, PIK3CD, TNFRSF13C, IFI35, MMRN2, TFDP1, SLC16A1, PIK3CB, CACNA1G, HSPA2, MPPED1, CD8B, ABL1, ITGA7, SMAD9, YTHDF2, BCL10, BRCA1, SFRP1, FZD7
Column: jci-134-173676-s019.xlsx-BioProbeProperties-HUGOSymbol

Paper: PMC10940085 (part 2 of 3)
